Paper: PMC8274165
Source: Rummagene, which extracts columns of genes from supplementary tables. Genes are given as human symbols even where the study used another organism, and not in the table's order.

Column: CEI-205-198-s001.docx-0-Specificities
Caption: Table S1  Click here for additional data file
Genes (5): CD14 NCAM1 CD4 CD8A PTPRC
